Source: Rummagene, which extracts columns of genes from supplementary tables. Genes are given as human symbols even where the study used another organism, and not in the table's order.

Genes (15): SRC, BCL2, TLR4, AKT1, PTGS2, NFKB1, MTOR, PPARG, ESR1, IL2, MMP9, TNF, EGFR, HSP90AA1, HIF1A
Column: dddt-18-4749.nxml-Table_4-Target

Paper: PMC11514647
